Source: Rummagene, which extracts columns of genes from supplementary tables. Genes are given as human symbols even where the study used another organism, and not in the table's order.

Genes (324): ABCC9, ABCD3, ABL1, ACAN, ACTB, ACVR1, ACVR2B, ADAMTS10, ADAMTS6, ADNP, AFF4, ALMS1, ANKRD11, ANKS6, AP1B1, AP2B1, ARHGAP31, ARID1A, ARID1B, ARL13B, ARL6, ASXL1, ATIC, B3GALT6, B3GAT3, BBS1, BBS10, BBS12, BBS2, BBS4, BBS5, BBS7, BBS9, BCOR, BICC1, BMPR2, BRAF, CACNA1C, CASZ1, CBL, CC2D2A, CCDC39, CCDC40, CCNO, CD96, CDK13, CDKN1C, CEP290, CEP41, CEP57, CFAP298, CFAP53, CFC1, CHD4, CHD7, CHST14, CHST3, CITED2, CNTRL, COL1A1, COL1A2, COL2A1, COL3A1, COL5A1, COL5A2, COX7B, CREBBP, CRELD1, CXCR4, DAW1, DCTN5, DDX11, DGCR2, DHCR7, DLL4, DNAAF1, DNAAF11, DNAAF19, DNAAF2, DNAAF3, DNAAF4, DNAAF5, DNAH1, DNAH11, DNAH5, DNAH8, DNAI1, DNAI2, DNAL1, DNM2, DOCK6, DRC1, DRC2, DRC4, DYNC2H1, DYNC2I1, ECE1, EFTUD2, EHMT1, ELN, EOGT, EP300, ESCO2, EVC, EVC2, FBN1, FBN2, FGF8, FGFR1, FGFR2, FIG4, FKTN, FLNA, FLT4, FOXC1, FOXC2, FOXH1, FOXJ1, FOXP1, FREM2, FTO, FUZ, GATA4, GATA5, GATA6, GDF1, GJA1, GLI3, GPC3, GPC6, HAAO, HAND1, HAND2, HCCS, HDAC8, HECTD1, HNRNPK, HOXA1, HRAS, IFT122, IFT140, IFT74, IFT80, INVS, IRX5, JAG1, KANSL1, KAT6A, KAT6B, KDM2B, KDM6A, KDR, KIF7, KMT2A, KMT2D, KRAS, KYNU, LBR, LEFTY2, LOX, LRP1, LRP2, LTBP1, LTBP2, LTBP4, LZTR1, MAP2K1, MAP2K2, MAP3K7, MCIDAS, MED12, MED13L, MEGF8, MEIS2, MESP1, MGP, MID1, MKKS, MKS1, MMP21, MYBPC3, MYH10, MYH11, MYH6, MYH7, NAT8, NDST1, NEK1, NEK8, NF1, NFATC1, NIPBL, NKX2-5, NKX2-6, NME8, NODAL, NONO, NOTCH1, NOTCH2, NPHP3, NPHP4, NR2F2, NRAS, NSD1, NSDHL, NUP188, ODAD1, ODAD2, ODAD3, OFD1, PBX1, PCSK5, PDE2A, PEX1, PEX13, PHGDH, PIGL, PIGV, PITX2, PKD1, PKD1L1, PKD2, PLD1, PLOD1, PLXND1, PQBP1, PRDM1, PRDM6, PRICKLE1, PRKACB, PRKD1, PSKH1, PTEN, PTK7, PTPN11, RAB23, RAD21, RAF1, RAI1, RBFOX2, RBM10, RBM8A, RERE, RIT1, ROBO1, ROR2, RPGR, RPGRIP1L, RPL11, RPL35A, RPL5, RPS10, RPS17, RPS19, RPS24, RPS26, RPS7, RSPH1, RSPH3, RSPH4A, RSPH9, SALL1, SALL4, SEMA3E, SETBP1, SETD5, SF3B4, SH3PXD2B, SHH, SHOC2, SKI, SMAD2, SMAD3, SMAD4, SMAD6, SMARCA4, SMARCB1, SMARCE1, SMC1A, SMC3, SMG9, SMS, SNX17, SON, SOS1, SOX2, SOX9, SPAG1, STAMBP, STRA6, SUFU, TAB1, TAB2, TBC1D32, TBX1, TBX20, TBX3, TBX5, TCOF1, TFAP2B, TGFBR1, TGFBR2, THOC6, TLL1, TMEM260, TMEM67, TRAF7, TRIM32, TSC1, TSC2, TTC21B, TTC8, TWIST1, TXNL4A, UBR1, WASHC5, WDR19, WDR35, ZBTB14, ZEB2, ZFPM2, ZIC3, ZMYND10, ZNF423
Column: 13073_2024_1312_MOESM1_ESM.xlsx-Table_S4-ACTC1

Paper: PMC10988827
